Paper: PMC7131892 (part 192 of 222)
Gene lists read by software from the paper's tables and supplementary files (Rummagene). Names were converted to human gene symbols, whatever the organism studied; row order is not kept.

Column: NIHMS1554664-supplement-Sup_DataSet_6.xlsx-GO_Neuron_SCZ-Unnamed_65
Genes (84): ACTR2, APP, ARL13B, ATG4C, ATP6V1D, ATP6V1E2, CAPZB, CCT7, CKAP5, CREBRF, CSE1L, DBH, DNAJC6, DNER, DRD1, EPB41L5, EZR, FAAP20, FADS1, FLT3LG, FOLH1, GFI1, GGT7, GPSM2, HNF1A, HNRNPUL1, HOMER1, IFT81, ILK, JMY, KCTD6, KIF15, KIF1C, KIF26B, LAMP1, LCK, MAGI2, MAK, MESP1, METTL8, MTRFR, MYBBP1A, MYC, MYH11, MYO1A, NRBP1, NTF4, P2RX6, PAIP2, PAPSS1, PARD3, PARD6G, PCDHA10, PDPN, PPL, PPP1R1B, PRDM16, RAB6A, RFTN2, RIMKLB, SCN2B, SEC61B, SERPINE1, SLC18A2, SLC30A3, SNAP29, SNAP47, SNTB2, STAG1, STARD3, STK32B, STK38, TBL1XR1, TBX1, TERF1, TLN1, TMEM127, TNKS, TOMM20, TPP1, TRIM8, TSHZ3, UNC13A, USP42

Column: NIHMS1554664-supplement-Sup_DataSet_6.xlsx-GO_Neuron_SCZ-Unnamed_66
Genes (84): ACIN1, ACSL1, ACSS2, ACTG2, ADAMTS2, AMD1, AMER3, APOC2, ATAD1, ATR, BBS2, BLOC1S1, CACNA1C, CALR, CAPNS1, CDH5, CDK5R2, CILK1, CREB1, DLG4, DRD2, FGFR1, FYTTD1, GDNF, GLI3, GOT1, GPD1L, GPT, GUCA1C, HERC4, HSCB, IFT27, KIF27, LAMTOR2, LLGL1, MAD2L1BP, MRTFA, MYBPC3, MYO5B, NCKAP1L, NOD2, NSG1, NUDT7, NUMA1, ODAD3, PARD6G, PBXIP1, PCDHA12, PDCD6IP, PHETA2, PHF24, PIK3R4, PLCL2, PPP6C, PPT1, PRKN, PRPF31, PSMA2, PTEN, RBSN, RELN, RGS8, RPL11, RPS27A, SEPTIN2, SFXN4, STK16, STX3, SYK, SYT4, TACR1, TBC1D13, TERF2, TF, TGFB2, TTC21B, TTK, UBE2R2, UBP1, UBXN7, VCP, VPS36, VPS54, WDR82

Column: NIHMS1554664-supplement-Sup_DataSet_6.xlsx-GO_Neuron_SCZ-Unnamed_67
Genes (83): ACLY, ALMS1, APP, BTBD10, BTBD9, C5, CALM1, CALR, CBY1, CHD8, CLASP2, CLK4, CTNNBIP1, CYP2U1, DHX30, DLL1, DLX1, DNAH8, DNAJB8, DNALI1, DVL1, EXOC4, FEZ1, FHOD3, GAK, GNB2, GPD1L, GUSB, HSP90AB1, IDO2, ISG20, ITGA8, JAZF1, KIF7, LRP11, MED1, MFGE8, MINDY2, MPC2, MYO18A, MYO1C, NAA11, NEUROD2, NPTN, NUP85, PCDHGA12, PLA2G12A, PLXNB2, POLR3F, POLR3H, POSTN, PPP1R3C, PPP2R3C, PREX1, PRKD3, PRRT2, RAB3B, RALB, RBPJ, RIC1, RNF168, RPL5, SGF29, SKA2, SLC12A4, SNTB2, SRR, STOML2, STX17, STXBP5L, SUGP1, SYT11, TAF5L, TCTN2, TGFBR1, THG1L, TLR2, TMEM9, TMPRSS11E, TP53, TRMT10B, UBE2B, VPS4A

Column: NIHMS1554664-supplement-Sup_DataSet_6.xlsx-GO_Neuron_SCZ-Unnamed_68
Genes (80): ANKFY1, ARHGAP40, ARPP21, ATP6V0A2, BAG4, BBS12, BCL2, BHLHA15, BIK, BMPR1B, CDH5, CDK5, CDKN2B, CEBPE, CHRM3, CNN3, COQ3, CPLX2, CRH, DAB2, DNMT3A, DOCK8, DUSP4, EPC2, ERLIN1, GJA1, GLYATL2, GOT1L1, HASPIN, HNRNPA2B1, JAK2, KIF25, KIF3B, KMT5A, LAMTOR5, LLGL1, LSM5, MARK1, MKKS, MMP2, MRTFA, MSH6, MTOR, MYO1A, MYO1G, NEBL, NIN, NRG1, NSG2, PARP1, PCDHGB6, PLGRKT, PLK2, PNOC, PRKCB, PTK2B, RAB38, RAD50, RIGI, RNF207, ROR2, RRAGC, SLC12A5, SLC26A1, SNCG, SOX18, SP3, SPN, SSTR4, STAT3, TAOK2, TRMT61A, TUT4, UBAP1, UNC13B, USP6, VPS37B, WDR36, WDR45B, ZBTB1

Column: NIHMS1554664-supplement-Sup_DataSet_6.xlsx-GO_Neuron_SCZ-Unnamed_69
Genes (82): ABHD17C, ABL1, ACO1, ACSL3, ACTR10, ADGRB1, AKT3, ALOX5AP, ANK3, ARL13B, ATE1, ATP6V0B, ATP6V1D, ATR, AURKB, CACNA2D1, CAMKMT, CD3D, CDC42BPB, CHMP2A, CHRM1, CPXM1, CYP3A4, DAP3, DHX35, DNAAF4, DVL1, EDN1, ELAVL2, EPHA7, FARSB, GATA3, GATAD2A, GLB1, GLRX3, GRTP1, INPP5B, INPPL1, IQCF1, KATNB1, KCNB1, KCTD17, KNDC1, KNTC1, KYAT1, LAMP1, MED27, MKKS, MYO5B, NOTO, NPM1, NR1D1, NTRK2, PCDHGA5, PDGFRB, PDZK1, PGPEP1, PHACTR4, PPP3CC, PRKN, REEP3, REV1, RFNG, RGS13, RUVBL2, SCD5, SLC38A2, SLF2, SMAD3, SMARCA5, SMG1, SNX14, STAU1, STMN1, SYBU, TCF7L2, TLN1, TNFRSF8, TYRO3, YOD1, ZCCHC2, ZEB1

Column: NIHMS1554664-supplement-Sup_DataSet_6.xlsx-GO_Neuron_SCZ-Unnamed_70
Genes (80): ACOX1, AGO2, ARF6, ATG4D, CLIP1, CLP1, CNEP1R1, CREB3L2, CTNNA3, DMGDH, DOC2A, DOCK4, DRD2, DST, DYNLRB1, EMX1, EP300, EVC2, F11, FBXW4, FES, FGF20, GRK7, HELLS, HPS1, HPSE, HSD17B4, INO80C, INPP5D, KIAA0586, KIFC2, LEFTY1, LRP4, LRRD1, MARK1, MCHR1, MSH2, MYO1D, NCK1, NMT1, OTUB1, PAH, PCDHGA7, PCMTD1, PHF24, PMF1, POLR1E, PPP1CC, PPP1R9A, PROX1, PSMD3, PTPN9, RAB11FIP5, RAB12, RCC2, RDX, RHBDD1, ROBO1, RPAP2, RPS6KA1, RPTOR, RUVBL2, SETX, SGPP1, SH3GLB1, SKA3, SLC22A1, SMCHD1, SNAPIN, SNCA, SRSF10, STEAP4, SYTL1, TBC1D14, TIRAP, TOP3A, TSPAN14, TTN, UBC, VAMP8

Column: NIHMS1554664-supplement-Sup_DataSet_6.xlsx-GO_Neuron_SCZ-Unnamed_71
Genes (78): ACTG1, ACTR2, ADAM17, ALOX15, APBB1, APOA1, BLNK, C1QBP, CABP4, CACNA1A, CACNA1D, CALM3, CAPN7, CAPRIN1, CARS2, CHN1, CNIH3, CSPG4, CXADR, DHX40, DLGAP5, DLK2, DNAAF4, DNAJB13, DNMBP, FBXL15, GATA4, GATM, GRIN1, HMGCS2, HSD17B12, IER3IP1, IRF4, ITGB1, JAZF1, KCNJ2, KDM3B, KIF5C, KLC1, LCMT2, LRRK2, MAML1, MAPK1, MAPKAPK3, MLC1, MOSMO, NPPA, NUP210, PCDHGA6, PIK3CD, PIK3R1, PINK1, PLA2G5, PLK1, PNPT1, PPME1, PRKN, PSMB5, PSMD11, RPN2, RRAGC, RUVBL2, SATB1, SCYL2, SEC24D, SEPTIN10, SIMC1, SLPI, SNX27, SPTBN2, STK11, TASP1, TLR9, TMOD2, TP73, VWA8, WNT3A, ZFP36

Column: NIHMS1554664-supplement-Sup_DataSet_6.xlsx-GO_Neuron_SCZ-Unnamed_72
Genes (76): AGXT, AKAP5, ANAPC7, ANTXR1, ANXA9, AP2M1, APEX1, ARRB1, BCL2, BCL9L, C1QBP, CCN2, CHAMP1, CHD1, CHEK1, CHEK2, CKS1B, CPD, CTSF, CYP2J2, DAB2, DRD3, DYNC1LI2, DYNLRB2, FGF8, GLYAT, GRIA1, GRIN1, HPGDS, HPS4, IL11, ISCA1, KAT2A, KCNA2, KTN1, LONP2, MAP1A, MEF2C, NCOA3, NT5C1A, OTUB2, PAPSS1, PCDHGA8, PHETA1, PLAA, PLCL2, PNKD, PPP1CC, PRDM10, PSKH1, PTPRB, PTPRF, RAB14, RAP1GAP2, RGS8, RNF207, SEZ6L2, SGK1, SHROOM3, SNX30, SRSF10, SUFU, SUSD5, SYT5, TCL1A, TMEM17, TNFSF14, TPH1, UBXN2B, USP29, USP6, VPS36, VTI1A, XPO5, ZAP70, ZNF281

Column: NIHMS1554664-supplement-Sup_DataSet_6.xlsx-GO_Neuron_SCZ-Unnamed_73
Genes (75): ANGPTL8, ATP8B4, BBOX1, CASP9, CASQ2, CDK5R1, CES1, CLN3, CPE, DAGLA, DDX5, DLAT, DLGAP5, DOC2A, DTX3, EIF4ENIF1, EXOC4, FBLIM1, FLCN, GBA1, GBF1, GUCY2D, HID1, HM13, HMGCL, HPGD, HTR1A, ITM2B, JPH3, KCNA2, KCNN3, KCTD21, KIF5B, KLHDC3, LRP2, LRRC38, MALT1, MAP6D1, MASTL, MKKS, NBAS, NLGN1, NMT2, NRG1, OSBPL10, PBXIP1, PCBP2, PCDH8, PCDHGB7, PINX1, PIWIL1, PKN3, POLG, PPM1B, PPP2R2A, PROCR, PSMD3, PTPN12, PTPRT, RNASEL, SEMA7A, SESN2, SHMT1, SMURF2, SSH2, STC1, STK16, STX17, TIAM1, TREM2, TRMT61B, UBXN2A, USP48, WDR11, XBP1

Column: NIHMS1554664-supplement-Sup_DataSet_6.xlsx-GO_Neuron_SCZ-Unnamed_74
Genes (74): ACSL6, AJAP1, ALDH1L2, ANXA1, ATP5IF1, BMPR1B, CCZ1, CD109, CHID1, CORO7, CPA1, DGKI, DLG4, DYNC2I1, ELFN1, EWSR1, GDF5, GRIN1, HCN3, HES5, HES7, HSF1, IFT52, ILKAP, IPO8, ITGB1BP1, LEF1, LIPT1, LLPH, LRRC52, LUC7L3, MED1, MIEF1, MORN4, MRPS7, MYO1H, MYOM3, NBN, NRGN, OXSM, PASK, PCDHGB1, POGLUT1, PPIA, PSD2, PTK2B, PTPRK, RAB6A, RELA, RIMKLA, RNF43, RPL37A, RPS6KA1, SAMHD1, SFMBT1, SIRT1, SLC17A8, SLC25A20, SLC6A4, SMARCD3, SNTB2, SORL1, SPPL3, TNNI1, TPH1, TRPM4, UBE2N, USP46, USPL1, VPS11, VPS45, VTI1A, WFS1, YY1AP1

Column: NIHMS1554664-supplement-Sup_DataSet_6.xlsx-GO_Neuron_SCZ-Unnamed_75
Genes (71): ACSL1, ACTC1, ACVR2A, BIRC2, CCDC47, CCNT2, CCT8L2, CD3E, CDC25B, CHMP4B, CHRM2, CLTA, CMA1, CPZ, CTSL, DACT3, DAGLB, DMAP1, DNAH12, EFTUD2, EPB41, ERCC2, FASTKD4, FOXP2, GAP43, GATA2, GPC5, GZMB, HNRNPR, HRAS, IFT22, IL12RB1, IMPACT, KANSL2, KIAA0319, MAX, MED30, NPLOC4, NTRK3, P2RX4, PCDHGA3, PINK1, PLA2G7, PNPLA8, POLR2D, PPARG, PPP3CA, PREB, PTPRE, RAB5A, RABGAP1L, RNF111, ROR2, RPL12, SEPHS2, SLC44A2, SLC8A1, SNAP25, SORCS3, STK11, STK25, SUMO2, TAF7, TBC1D5, TGFB3, TGFBR2, TPM3, TXLNB, WDR43, YWHAE, YWHAZ

Column: NIHMS1554664-supplement-Sup_DataSet_6.xlsx-GO_Neuron_SCZ-Unnamed_76
Genes (72): AAK1, ABL1, ACTR1A, AMFR, ATP10B, BIRC2, BLM, BRD7, CAMK1D, CAPN3, CD2AP, CLEC3B, COL19A1, CTNND1, CYP2C19, DDX49, DZIP3, EHD1, EPHA5, EPPIN, FAF1, FPGS, FRG1, GABARAP, GPS2, GSX2, HP1BP3, IGF2BP1, IQGAP1, KCNC1, KCNC2, KIF3B, LDLR, LLGL1, LMO7, LRP1, MYH15, MYL3, MYO1D, MYO5C, NAT8, NPTN, NRXN1, NSRP1, NSUN3, OR56A1, PCDHA3, PENK, PLAA, PPM1A, PRKCI, PSMD11, PSMD9, PTPN2, PTPRA, RAPH1, RPTOR, SAR1B, SGSH, SHMT2, SKI, SKOR2, SNX30, SORBS3, STXBP5, SYT11, TAF1L, TAMM41, TDO2, USP30, VPS33A, XPC

Column: NIHMS1554664-supplement-Sup_DataSet_6.xlsx-GO_Neuron_SCZ-Unnamed_77
Genes (70): ADI1, ADPRHL1, ALDH1B1, APOC1, APP, ARHGEF17, ARL3, ATP4A, ATP6V0D1, BMPR2, CACNA1A, CD19, CHRM3, CIT, CMTR2, COPS7A, CSRP3, DAG1, DCLK3, DHX15, DNAJB1, DNHD1, E2F1, EFNA2, EN2, EPHA4, ESPL1, GLRA1, GMPPA, GPC6, GSX2, HIF1A, KCNK2, KDM4B, KIF1C, LGALS12, MAPK13, MAPK15, MOB2, MYH8, NAA40, NAB2, NEK6, PARD3, PCDHGA9, PDK1, PDPN, PET100, PRKN, PTK2B, PTP4A3, RIOK3, SCN3B, SCN5A, SCRN1, SLC12A4, SLC27A4, SLC6A1, SNCA, SPN, SPTA1, SYTL3, TAX1BP3, TGFBR2, TLL2, TLR2, USP46, VPS37B, ZFP36, ZNF804A

Column: NIHMS1554664-supplement-Sup_DataSet_6.xlsx-GO_Neuron_SCZ-Unnamed_78
Genes (69): ABCA1, ABCC10, AMBRA1, ARL2, ATP13A1, BARHL2, BMAL1, BRIP1, CALM3, CCK, CD81, CHRNA10, CITED2, CTNNB1, CYP1B1, DBT, DCUN1D3, DGKH, DNAH2, DOC2A, DTX3L, DUSP26, DYRK2, EPHX2, ERRFI1, FERMT1, FURIN, G3BP1, GPX4, GRIA1, HAT1, HCN3, HSPA8, KCNJ3, KCNQ3, KIF1A, KIF2B, KIT, KLHL3, LDB3, MAP3K11, MFNG, NOG, OR5T1, PANK1, PBX1, PCDHGB3, PIERCE1, PRIM2, PRKCD, PYCR1, RAP1GAP2, RARA, REST, RPRD1B, SHMT2, SLC27A1, STOX1, SYT6, TAF5, TBC1D10C, TCN2, TOPORS, TPSD1, UBE2D3, UBE2N, USP15, USP5, YWHAB

Column: NIHMS1554664-supplement-Sup_DataSet_6.xlsx-GO_Neuron_SCZ-Unnamed_79
Genes (68): ABAT, ACSS1, AGRN, AHNAK, ANAPC15, ATP1A1, CAMKV, CAPN9, CEP76, CHEK1, CKAP5, CNIH3, CNIH4, CYP2C9, CYP2S1, DCPS, DGKI, DNA2, DNAH11, DNAH14, DNER, DTNA, EGFR, FMN1, GOLGA4, HMBOX1, HTRA1, ICE2, ITPR1, KCNA5, KCNAB1, KIF3A, LGALS1, LIN28A, LRRK2, MADD, MTOR, MYBPC2, NAA25, NBR1, NOLC1, NT5C3A, OLFM4, ORAI2, PAK2, PCDHGA4, PGC, PSD2, PTPN22, RCOR2, RNASEL, RPL26, SATB1, SCN5A, SDC4, SH3GL3, SMPDL3B, SNX3, SPATA13, STK11, STXBP4, TBC1D14, TERT, TM9SF4, TRA2B, TRPV1, TTBK2, VPS37A

Column: NIHMS1554664-supplement-Sup_DataSet_6.xlsx-GO_Neuron_SCZ-Unnamed_80
Genes (66): ACTR10, ASPNAT, BTBD8, CACNB2, CDK5, CDK5R1, CEP192, CEP290, CIB1, CLUH, CNIH3, CPLX4, CTDSPL2, CYP2C8, DAPK1, DBI, DDI2, E2F1, EGFLAM, FAM111A, FAT4, FBN1, FOXO1, GCH1, GPS2, GSN, GSTM4, HBEGF, IL6, JUND, KCNMB4, KIF18B, KMT5A, LCK, MAP3K10, MKKS, MMAB, MYOD1, NAPB, NOX4, NRGN, OR56A4, PATZ1, PCK1, PCSK5, PRELP, PRPF19, RAD51C, RFX4, RHO, SENP6, SMC5, SNX27, SYNJ1, TCAF2, TEK, TERF1, TMEM108, TOR1A, TRADD, TRIM46, TTBK1, UBE4A, USP37, VPS8, ZFPM2

Column: NIHMS1554664-supplement-Sup_DataSet_6.xlsx-GO_Neuron_SCZ-Unnamed_81
Genes (67): ACHE, ACTR8, ALDOA, ATG14, ATP8A1, BAG2, CDK12, CTHRC1, DDC, DHX40, DLL1, DPYD, DRD1, EEFSEC, ELOVL6, EPHA5, ERMP1, GM2A, GOLGA4, HABP4, HSF4, KALRN, KCND3, KIF24, KLF4, LATS1, LMTK2, MAML3, MAU2, METAP1, MIB1, MME, MTSS2, MYH11, MYO5A, MYOM1, NEUROD2, NF2, NFASC, NUP62, NUP98, PARD3, PDE4B, PEX5L, PITPNC1, POLE3, POLG, PPM1B, PSMD9, PTGR2, PTK2B, RAB5A, RANBP6, SCN3B, SEC13, SERPINE2, SKA2, SLC26A2, SLIT2, SMAD3, STX3, TADA1, TMOD2, TMT1A, TRIM16, USP44, XBP1

Column: NIHMS1554664-supplement-Sup_DataSet_6.xlsx-GO_Neuron_SCZ-Unnamed_82
Genes (64): ACOT4, ANXA4, ARFGAP2, BBS7, BRSK1, C7, CASQ1, CDC25A, CDK5, CLYBL, CSRP3, CYP17A1, CYP1A1, DACT1, DNAH17, DNAH2, DUSP5, EIF2B4, FBXO7, FKBP1A, GLRA1, GRSF1, ITGB1, KAT5, KATNAL1, KCTD10, LDB1, LILRB4, LPIN3, MMP11, MYO18B, MYO1E, NMT2, NPY2R, PAFAH1B2, PCDH8, PHKG1, POLR3A, PRKAB2, PRNP, PRPF40B, PRRT2, QPRT, RAF1, RAP1B, RECQL5, RGCC, RIN2, SERPINB13, SHTN1, SLC35B2, SNF8, SORL1, SPTAN1, SRMS, TAF4, TANK, TET3, TMEM108, TPM4, UBXN2B, UNC13B, USP4, VASN

Column: NIHMS1554664-supplement-Sup_DataSet_6.xlsx-GO_Neuron_SCZ-Unnamed_83
Genes (64): ACAD9, AGAP3, AKAP6, AP2M1, ARL2BP, ARL4C, ATRAID, B2M, CD2BP2, CD3E, CDK5, CDYL, CHRNB2, CYP1A2, DDX5, DMGDH, DNAAF10, DRD2, DYNC1LI2, EHD4, EPB41L4A, FBXL4, FYB2, GATA5, GGT5, HAP1, HES5, HYOU1, ING2, KAT2B, KLHL1, KNTC1, MAGOHB, MAP2K2, MAPK3, MARCHF1, MBP, MYL1, MYO18A, NEU4, NOS1, OTX2, PANK4, PIWIL2, PPA2, PPARG, PRKN, PSD2, RAB4A, RAF1, RAP2A, SPTBN1, TADA2B, TARS2, TENT2, THOC5, TMEM175, TOR1A, TUT1, UNK, USP20, WDFY2, WDR48, WIPI2

Column: NIHMS1554664-supplement-Sup_DataSet_6.xlsx-GO_Neuron_SCZ-Unnamed_84
Genes (64): ABCC3, AGAP1, ALOXE3, ANK3, BBS4, BMF, CHMP2A, CNN1, CTSV, CUL9, DOCK2, DRD2, DST, DSTYK, DYNLT2, EGFR, FEZ1, FZD9, GABBR2, GGT1, GNAI1, GPAT4, GPC2, HSPD1, INO80D, KCND3, KDR, LDLRAD4, MAP1A, MED21, MGST3, MYH9, MYO1G, MYO5A, NAA11, NMD3, NUTF2, OR13F1, PARD6A, PARP16, PAX5, PEMT, POLR1C, POSTN, POU4F2, PPP3CA, PRKCI, RBM38, SHANK1, SKOR2, SLC9A1, SOS1, SPCS1, SPOUT1, SRSF3, SYK, TCAP, TP53INP1, UBA2, UBAP1L, UNC13B, VAMP5, WWP2, ZHX3

Column: NIHMS1554664-supplement-Sup_DataSet_6.xlsx-GO_Neuron_SCZ-Unnamed_85
Genes (62): ALOX12B, AMT, AP2A1, AS3MT, ATAD1, CADPS, CAPN11, CARD11, CERS5, CPLX1, CRBN, CSNK1G2, DMAP1, DUSP6, DYRK2, EIF2AK4, EP300, ERRFI1, FBXO31, FCGR1A, FEZ1, FLT3LG, GABRA2, GGTLC2, HEXA, HSPA8, IQCF5, JMY, JUP, KIF12, MAPT, MBD2, METTL3, MYBPC3, MYH10, MYH6, NCF1, NMNAT2, NPNT, PACS1, PCSK4, PGAP6, PLAAT4, PLN, PLRG1, PNOC, PPFIA1, PSMD14, PYCARD, RBM24, RFNG, RHD, SCD5, SHANK2, STOX1, TGFB1I1, THEM4, TRIM28, TRPA1, VTI1A, WNT3A, ZDHHC5

Column: NIHMS1554664-supplement-Sup_DataSet_6.xlsx-GO_Neuron_SCZ-Unnamed_86
Genes (62): ACIN1, ACOT11, ADGRB3, ALOX15B, ARHGEF2, ASTN1, BDNF, BNIP2, BRPF1, CAMK1, CD247, DDX6, DECR1, DLL1, DNAH10, DPP10, DYNC1H1, ELAVL4, ENAH, EPB41, FTO, GFAP, GNAI1, HMGCLL1, HTRA2, HTRA4, IFI30, IFIH1, IFT38, INPP5K, JOSD1, KHDRBS2, KIF13A, KIF5C, MALT1, MAPK7, MBD2, MEIS2, MFAP4, MYH7, MYO5A, NFATC1, NRIP1, NSUN6, PLAAT2, PPP3CA, RIPK3, SAR1B, SLC18A3, SMTNL1, SNCA, SSH2, STX4, TAOK2, TCAP, TENT5B, TINAG, TMED10, USP4, VPS39, VTI1A, ZFYVE27

Column: NIHMS1554664-supplement-Sup_DataSet_6.xlsx-GO_Neuron_SCZ-Unnamed_87
Genes (62): ABTB1, ACOT1, ANK3, ANXA2, ATP13A2, ATP2A2, BPNT1, CACNA1A, CAPN3, CASP1, CBR4, CD3E, CEBPA, CEMIP, CEPT1, CMTM3, CTBP1, DDB1, DHRS2, DNAH10, DUT, EN1, FLAD1, IL1R2, INO80B, KCNE3, LAMTOR2, MGARP, MIA3, MYO1C, MYO5A, NUDT7, ONECUT1, PLPP2, POP7, PPP3R1, PRKCB, PRP4K, PTGES2, PUM1, RGS8, RHBDD3, RHCE, RPGRIP1L, SGSM1, SLC25A27, SLC38A2, STARD3, SYT9, TAOK3, TCIRG1, TIAM1, TMEM163, TOB2, TRIM28, TRMT9B, TRPS1, TTN, TXNDC5, VPS4A, WBP2, ZNF804A

Column: NIHMS1554664-supplement-Sup_DataSet_6.xlsx-GO_Neuron_SCZ-Unnamed_88
Genes (57): ACP4, ACR, ANO3, ATP8B3, CABP4, CARM1, CASP5, CCP110, CD302, CYP4F2, DHCR24, DHX9, EML6, EPHB1, ESRRA, FARS2, GABRA2, GSDMD, GTF2H1, H3-3B, IFT172, IK, KCNE3, KCNMA1, KIF13B, KIF5B, KMT5A, LIME1, LPIN1, MAP3K10, MMP9, MYH10, MYL6, NRG1, NRGN, PBK, PCYT1A, PLK1, PMVK, PTGES, RAB6B, RIPK2, RRAGC, SHC1, SLC25A29, SNAPIN, SRPK2, STING1, TBC1D2B, TBC1D4, TSNARE1, TXNL4A, UBB, UCN, USP34, VPS4A, ZDHHC1

Column: NIHMS1554664-supplement-Sup_DataSet_6.xlsx-GO_Neuron_SCZ-Unnamed_89
Genes (55): ACTR2, AMHR2, APP, ARB2A, ARTN, CDK5, CHUK, CNIH3, CSNK1G2, CXADR, CYP4F12, DAG1, DESI1, DNAJC1, ELOVL7, ETS1, GFRA2, GRIA1, GTF2H3, HSD17B12, HSF1, HTRA3, IP6K1, KCTD9, LAMTOR5, LATS1, MBD2, MRPS28, MYBPH, NFATC2, PARK7, PCYT1A, PDCL3, PDLIM5, PNPLA8, POLR3K, PRDM16, PTPRF, RC3H1, SACS, SCN4B, SENP7, SKOR1, SLC22A4, SYT12, TBC1D10B, TLL2, TMEM59, TRIP4, TWF2, UBR5, USP47, WHAMM, YES1, ZDHHC12

Column: NIHMS1554664-supplement-Sup_DataSet_6.xlsx-GO_Neuron_SCZ-Unnamed_90
Genes (56): ACSL6, AGT, ALPK3, ARL3, AUH, BRSK2, CAV3, CDS1, CEP152, CSNK1G1, CTSG, CYP4F3, DAB2IP, DDX55, DEAF1, DSP, DUSP10, ECE1, EIF2S1, GGTLC1, GRIA1, GSDMD, HACL1, IGF2BP3, IPO13, KCNA7, LRG1, MGST3, MTF1, MYCN, MYH11, MYH4, MYO1E, NRGN, NUP35, P2RX4, POLH, PPWD1, PRKN, PTPN2, PVRIG, RAB5A, RAG1, RASSF2, RIMS2, RORC, SLC22A5, SMPD2, SUMO1, TAOK1, TRIM46, UCHL5, USP8, VPS37A, WHAMM, ZEB2

Column: NIHMS1554664-supplement-Sup_DataSet_6.xlsx-GO_Neuron_SCZ-Unnamed_91
Genes (56): ACP1, AQP1, ARRB1, CCT8, CDC20, CDK5R1, CERS2, CHST11, COPS4, CR2, CRTC2, CSPP1, CYP4A11, DHX9, DUSP10, EPHB1, FADS1, FMNL2, FSD1, GJC1, GZMH, HACD1, IREB2, KCNN4, KIF20B, LAT, LRRK2, MAP1A, MDN1, MRTFA, MYO15B, NMNAT3, PARK7, PDSS1, PRKCI, RAB3GAP2, ROCK2, RPS6KC1, SCN4B, SEC13, SERPINE2, SIRT1, SMAD7, SMPD4, SNF8, SNX14, STX19, TAOK3, TGFBR2, TMEM108, TNKS, TOP2A, TRAPPC1, TRIAP1, UBE2N, USP4

Column: NIHMS1554664-supplement-Sup_DataSet_6.xlsx-GO_Neuron_SCZ-Unnamed_92
Genes (53): ABL1, ACSM1, AKR1C2, AKR1C3, APTX, ARF4, ASXL2, ATP6V0D1, BBC3, BRSK2, CASP6, CD46, DCTN6, DNAJA3, DUSP11, EDEM3, ENOSF1, ENPP2, EPHA7, EXOC3L1, GLRA1, GRIA1, GRIN1, GRINA, GZMB, HAX1, KIF20A, KIF21A, MAPKAP1, MTG1, MYBPC3, NCBP2, NEB, NEK1, NFAM1, NKX6-1, NRG1, OAZ1, PDCD6IP, POLR2H, PPID, PPP1R9A, PREB, RACGAP1, RPS6KA4, RRS1, SCEL, SRSF1, STOML2, TCF4, TM6SF1, USP35, WFIKKN2

Column: NIHMS1554664-supplement-Sup_DataSet_6.xlsx-GO_Neuron_SCZ-Unnamed_93
Genes (53): ACSF2, ACSL1, ACSL5, ACVR1B, AP2M1, APH1A, BBS4, CA2, CALCOCO2, CD79A, CDC20, CDK5R1, CREB3L4, CTDSP1, CTNNA3, EIF2B2, EPB41, FHOD3, GATA4, GIT2, GRM5, HIRA, IWS1, KCNA2, LEMD3, LRP8, LRRTM2, LYN, MAP2K5, NADK2, NOP10, OSBPL11, PACS2, PDCD5, PRIMPOL, PRKCI, PSMA3, RAD50, RAN, RELB, RHNO1, RYK, SF3B1, SLC44A5, SMARCC2, SNX20, SYT9, TLE1, TMED9, TNFAIP3, TRA2B, WDR20, ZDHHC5

Column: NIHMS1554664-supplement-Sup_DataSet_6.xlsx-GO_Neuron_SCZ-Unnamed_94
Genes (50): ADIRF, ATP6V0E1, CCDC61, CDH5, COPS9, CTDSPL, CYP2B6, CYP2U1, DGKI, EGFR, F3, FIGNL1, GNA13, GPI, GRTP1, KIF14, KIF15, KIF5B, LGALS1, LGMN, NCBP1, NRG1, NRXN1, PARP1, PDGFRA, PDHB, PIP, PLXNB1, PXK, PYGO2, RB1, RGS14, RHOT2, RIPK2, RPS19, SCN5A, SDHAF4, SLC2A8, SMAD2, SND1, SRSF7, TBL3, TEC, TENT2, TLR4, TNFAIP2, TPCN2, TPH2, UCHL3, USP3

Column: NIHMS1554664-supplement-Sup_DataSet_6.xlsx-GO_Neuron_SCZ-Unnamed_95
Genes (52): ABCC5, AKT2, ALKBH4, ANTXR2, ATP8A2, ATR, BNIP2, CAPN10, CAV3, CCDC137, CDK15, CEP41, CIDEA, CLDN5, COG5, CRTC1, CSNK1A1L, CYP2F1, DDX17, DPYSL5, DRD5, FASN, FBXL5, FHOD1, GDF9, GPNMB, HDC, HTR7, KIF2B, LRP8, LRRK2, MEAF6, PAPLN, PDE4B, PRG3, PSEN2, PTPRG, PXDC1, RPL35, SENP5, SFRP1, SPCS2, STX17, SUPV3L1, TCF12, TCF7L2, TEK, TERT, TFDP1, TIA1, TSNARE1, XPA

Column: NIHMS1554664-supplement-Sup_DataSet_6.xlsx-GO_Neuron_SCZ-Unnamed_96
Genes (52): AKNA, ARRB1, ATP6V1G1, BBC3, BLK, BMPR1B, CAMK1D, CAMK2G, CASP1, CBY1, CDK5, CEP131, CGAS, CNNM4, CNTN2, CSNK1G2, DAPK1, DGKI, DNAH1, DRD2, EID2, ERCC4, FKBP1B, FMNL3, FOS, IL7, LBR, MALSU1, MYC, MYO5A, NAA15, NCOA6, PCTP, PIGK, PLEKHA2, POLR1D, PRXL2B, PSMB5, RAD23B, SHTN1, SKIC8, SLC8A1, SLC9B2, SNX32, SRSF4, TBC1D15, TBCD, TLCD3B, TPST1, UBE2B, UPK1A, VCP

Column: NIHMS1554664-supplement-Sup_DataSet_6.xlsx-GO_Neuron_SCZ-Unnamed_97
Genes (52): ABCB6, AGFG1, APP, ARPC5, ARRB1, ATP9B, AURKB, BDH1, BRD7, CASP5, CAV2, CCZ1, CHEK2, CLPTM1, CPN1, CYP2A13, DOC2A, DPYSL5, ELOVL6, ENY2, ERN2, EVI5L, HMGA2, ILK, INSR, KCNB1, KIF23, LDB1, MAP3K12, MAPT, MYBPC1, NHEJ1, NUDT5, PSMA6, PTPRJ, RAD23B, RIPK1, RNF34, SAT2, SCN5A, SFPQ, SHC1, SNCA, SOX11, SSB, TGFB1, TINAGL1, TMEM184A, TNKS2, USP3, UVRAG, XBP1

Column: NIHMS1554664-supplement-Sup_DataSet_6.xlsx-GO_Neuron_SCZ-Unnamed_98
Genes (52): ACOX1, ADCY10, ANKRD26, APBB1, AREL1, ARID5B, ATRAID, CARD8, CAV1, CLTA, CLU, COPS5, DUSP15, ELOVL2, FAM89B, FBLL1, KCNB1, KCNJ11, LMOD3, LRRC55, MAP3K12, MLIP, MMP9, MYL6B, NDEL1, NEUROD2, NPM1, NRGN, PARS2, PCYOX1, PDGFB, PELI2, PHETA2, PINK1, POLL, PRKD1, RELB, RGS5, SECISBP2L, SLC6A3, SRA1, SRPK2, SRSF11, SS18, STRA6, SUCLG2, SYT15, SYT9, TMED3, TMOD3, USP21, VPS39

Column: NIHMS1554664-supplement-Sup_DataSet_6.xlsx-GO_Neuron_SCZ-Unnamed_99
Genes (52): ACOT12, ALOX15, ANP32E, AP1G1, ARHGDIA, AZIN2, CDK5RAP3, CIT, CLU, CTSK, CTSZ, CYP2A7, DAND5, DESI2, EGFR, EXOC3L4, FHIT, FOXO1, FRMD6, GIP, H2AC25, HNRNPD, IFNA10, IGF1R, IGF2BP1, KMT2D, LMOD1, LRRK2, LYL1, MAIP1, MAP3K7, MSH6, MYCBP, MYH6, MYH9, NAA50, NOD1, PDE4B, PDIA3, PIK3R2, PLCL2, POLR2G, PPP4C, PRPF3, RASGRP1, RGS16, SLC49A4, SNAPIN, STX19, SYNPO, TAF10, ULK3

Column: NIHMS1554664-supplement-Sup_DataSet_6.xlsx-GO_Neuron_SCZ-Unnamed_100
Genes (51): AGRP, B9D1, BCL10, BLOC1S2, CAPN2, CAV3, CNTNAP2, CTNNB1, DENR, EP300, GLUL, GPR65, GRIA1, GRPEL2, GSK3A, HSBP1L1, KIF21B, LIAS, LRRC26, LTC4S, MAPK12, MAPK15, MAPKAPK2, MICALL2, MINDY1, MYLK3, NAT16, NOCT, OPTN, PARVA, PDP2, POGZ, PSMA7, PTBP2, PTK2B, PTPRO, RRP7A, RUVBL2, SIGMAR1, SLC1A1, SLC44A3, SNX20, SNX32, SPAG16, SPPL2A, SYT3, TGFB1, TOR1AIP1, TRAPPC9, ULK3, USP45

Column: NIHMS1554664-supplement-Sup_DataSet_6.xlsx-GO_Neuron_SCZ-Unnamed_101
Genes (52): ACTA1, ACTG2, ALDH9A1, ANKFY1, ARF4, CCDC3, CD79A, CFL2, CIB1, CPLX3, DCAKD, DNM1, ENPEP, GABRB1, GATAD2B, GLI3, GSTM2, HM13, HPGDS, KIF17, MAPK4, MINDY3, MYH15, MYL4, MYO5A, N4BP2L2, NPAS4, NSMCE3, NTRK3, PAX5, PLAU, POLR3D, PRDX6, PREX1, PRIMPOL, PTPN14, RBBP6, SBK1, SETD5, SIX4, SLC6A1, SLIT2, SPTBN2, SRRM4, STAMBP, SUCLA2, TPM1, UNC119, USP53, WDR81, ZEB2, ZNF703

Column: NIHMS1554664-supplement-Sup_DataSet_6.xlsx-GO_Neuron_SCZ-Unnamed_102
Genes (50): ACSM6, ALCAM, AMER3, ARFGEF2, ASB2, ATP6V0B, BBS4, BCL9L, BDH2, CDK5, CIB2, CTNND1, EGF, GCK, GFM2, HUNK, INA, ING5, IQGAP1, KDELR1, LRP8, LRRK2, MBOAT2, MINDY3, NFASC, NOVA1, PDE6G, PKD2L1, PKNOX2, PLA2G4B, PTPRK, RAB31, RIN1, RNF11, SAV1, SCN10A, SCN1A, SLAIN2, SRGN, SYF2, TBC1D28, TBCK, TMEM108, TPM2, TXNRD1, UGP2, USP14, USP22, VAMP2, ZC3H8

Column: NIHMS1554664-supplement-Sup_DataSet_6.xlsx-GO_Neuron_SCZ-Unnamed_103
Genes (50): ABCD3, ALDH7A1, BLOC1S2, BSN, C4BPA, C5, CALM1, CAPN5, CD14, CHUK, CLMN, CPSF3, CSE1L, CTSC, DGKI, EI24, FOSL1, GRK1, GSTA1, HPGD, JAK3, LONP2, LPAR3, MICU1, MYLK3, NFATC4, PARN, PDPK1, PHAX, PITPNB, PLN, POLH, PPM1B, PRKACB, PSMF1, PTPRR, RASA1, ROPN1L, SHPRH, SIN3A, SKOR1, SNCA, SULT1B1, TAX1BP3, TRAPPC11, TRDN, USP22, USP53, VPS33A, ZFP36L2

Column: NIHMS1554664-supplement-Sup_DataSet_6.xlsx-GO_Neuron_SCZ-Unnamed_104
Genes (48): ACOT4, C4BPB, CACNB2, CBR4, CD8B, CDK6, CDKN2A, CEP164, CKB, CYP2A6, EGFR, ELOVL7, FAM161A, FXN, GRIN1, HCN1, HYAL3, IDH1, IFNA7, ITPR1, KCNB1, KCNJ11, KIF14, LAMB2, MAP1LC3B, MAP3K21, MMP15, MYO10, MYO18A, NFATC2, NR4A2, POLR1C, PSMB2, PTPRD, RBM25, RIGI, RPH3AL, RPL23, RPS2, RYR2, SMAD4, STX18, TOM1L1, TRIM33, TWNK, UNC13B, USP12, XPO5

Column: NIHMS1554664-supplement-Sup_DataSet_6.xlsx-GO_Neuron_SCZ-Unnamed_105
Genes (48): ACSL6, ADAMTSL2, ADGRB1, AKAP6, ANG, ARFGAP2, BECN1, CAPRIN2, CDC42BPA, CDK5, DDX59, DEAF1, GATA3, GGA3, GPHN, HECTD3, LFNG, LGI1, LRRK2, MARCHF3, MINK1, MYLK2, MYO1A, MYOM3, NOC2L, NOS1AP, PIPOX, PMPCA, PPA2, PPP1R9A, PRSS54, PSPH, RARG, RPTOR, SDR16C5, SMNDC1, SMTNL1, SOX4, SRD5A1, SYBU, TCF7L2, TMPRSS5, TP53, TRAPPC4, UBASH3B, VAMP5, WNT3A, ZUP1

Column: NIHMS1554664-supplement-Sup_DataSet_6.xlsx-GO_Neuron_SCZ-Unnamed_106
Genes (48): ACSM5, ANKRD1, ARHGAP1, ATP10B, BHMT, CASQ1, CCM2L, CDC42EP2, CKB, DAGLB, DCAF1, DNAJB9, DOC2B, EMP2, ERBB2, FES, FEZ1, GMPPB, GPT2, IFITM3, IFNA14, JUN, MAP1A, MAPK8, MME, OTULIN, PCSK2, PHETA1, PINK1, PPP4R1, PSD4, RAPH1, RHBDL1, RHOT1, RPL13A, SAXO6, SEPTIN4, SMURF1, SRC, TADA3, TAF5, TDG, TMEM176B, TMEM18, TRAPPC1, TWF2, WBP4, WIF1

Column: NIHMS1554664-supplement-Sup_DataSet_6.xlsx-GO_Neuron_SCZ-Unnamed_107
Genes (47): ABCG2, ABL2, ACSM2A, ACTA1, BCL2L12, BECN1, CAPN15, CHEK1, CHMP1B, CNGA1, DLG2, DRD2, DST, ENDOG, ESCO2, FABP5, GDF6, GIP, GLI3, HTT, IFNA13, JAG1, MAP1A, MYH4, NMNAT1, NOD2, NPPA, NRXN1, P2RX1, PLA2G7, PPP3CB, PTPRN2, RGS18, RIC8B, RNF139, RUFY1, SERBP1, SKOR2, SMU1, SNAPIN, TIPE3, TK2, TRAF2, TSSK4, TTBK1, UCHL1, USP6

Column: NIHMS1554664-supplement-Sup_DataSet_6.xlsx-GO_Neuron_SCZ-Unnamed_108
Genes (45): ACAA2, ACOT1, ANKFY1, ASAP2, CALM1, CALM3, CDC16, CDC42BPA, CHAC1, CTBP1, DNAH7, DST, EGFR, FGD3, GRIN2A, HMGA2, HNRNPLL, IFNA17, MAK, MAP3K21, MYOM1, NAA16, PAOX, PIF1, PNOC, POLD4, PPM1J, PRSS33, PSEN2, PXK, RANBP2, RIMS2, S100A10, SEM1, SLC6A4, SNRNP27, SRR, SYK, TMC2, TMEM150B, TNFSF8, TRAPPC12, UBA52, USP43, YWHAE

Column: NIHMS1554664-supplement-Sup_DataSet_6.xlsx-GO_Neuron_SCZ-Unnamed_109
Genes (43): ADRM1, CALM2, CARD16, CEP85L, CHEK1, CLDN5, COL1A1, CYP2C19, DGAT1, DNAI4, DRD2, DYNC2I2, FNDC5, GATA3, GPR135, INO80, KALRN, KAT5, KIF5C, KLF5, MARCHF1, MEX3C, MPHOSPH10, MRPL58, NMU, NUDT7, NUP205, OTUD6B, PCLO, PEG10, PNOC, POLE, PPEF2, RAB3IP, RABGAP1L, RBMS3, SNTB2, SPCS3, SPTBN2, TCAF1, THRB, TMEFF2, USP31

Column: NIHMS1554664-supplement-Sup_DataSet_6.xlsx-GO_Neuron_SCZ-Unnamed_110
Genes (43): AANAT, AKAP9, ARAP1, ATP6V0A2, BDNF, CABYR, CEP19, CHRNB2, CNTN2, CRIP1, FER, FGF9, GNAQ, GTF2F1, HACD1, HNMT, KIF5C, LATS1, LMOD2, METTL14, MINDY2, MPP2, PCDH15, PCYOX1L, PDGFC, PIK3R1, POLR2L, PPP2R2B, PPP3CB, PRPSAP2, PTPA, PYCARD, RAB23, RANBP2, ROR2, RYR2, SDHAF2, TADA2B, TAOK2, THEM5, UBE2D3, USP25, ZBTB7B

Column: NIHMS1554664-supplement-Sup_DataSet_6.xlsx-GO_Neuron_SCZ-Unnamed_111
Genes (43): ADPRHL1, ANKFY1, AVPR1A, CALM1, CCZ1B, CDK5R1, CERS1, CPT1C, DOCK4, DOHH, DRD3, DUSP2, EGFR, EPHA1, FOXK2, GJA1, GLRB, HMGA2, HYDIN, IL2, LACTB, MAB21L1, MAPT, MLH3, MTSS1, NAA20, NCAPD3, PDE4D, PDHB, PRKN, PSMA1, RAB6A, ROR2, RPS3A, SEC13, SGCG, SH2B2, SH3PXD2A, SNRPD2, SSTR5, SULT1A1, UBE2D2, USP16

Column: NIHMS1554664-supplement-Sup_DataSet_6.xlsx-GO_Neuron_SCZ-Unnamed_112
Genes (41): ACSL5, ACTR8, AKR1C2, ANGPTL8, ANKRD1, AQP1, ARIH2, ATAD2B, ATP6V1B2, BMP6, CCK, CCL17, CRYAB, CTSH, DDX19B, EPHA1, FBXW7, G3BP1, GABRG1, GAK, GNAQ, GPX4, INO80C, LAMP1, MSL2, MYO1E, NAPEPLD, NEK7, NT5C3B, POLR2A, PTPDC1, SELENOS, SYMPK, TACR3, TLN2, TRMT61B, TYSND1, UNC13B, USP6, VDAC1, ZMIZ1

Column: NIHMS1554664-supplement-Sup_DataSet_6.xlsx-GO_Neuron_SCZ-Unnamed_113
Genes (41): AP3S2, AXIN1, BAG4, CADPS, CDH4, CEP70, CIB3, CLN3, CPQ, CSF3, CYP2S1, DOCK6, DUSP2, EME1, ETFDH, EYA3, F12, F2, GABARAP, GDPGP1, IDE, ITGB1, LAMTOR1, MVB12B, NEDD8, NR4A2, NTRK2, P2RX3, PURB, RUVBL1, SNRPB, SNTG2, STK32B, SULT1A2, TWF2, UBE2G1, VAMP2, XPC, ZNF385A, ZNF804A, ZPR1

Column: NIHMS1554664-supplement-Sup_DataSet_6.xlsx-GO_Neuron_SCZ-Unnamed_114
Genes (41): ABCC11, ADRM1, APPL1, ARC, BSN, CDC25C, CFAP251, CFL1, CNOT12, CRTAM, DGKI, EHD1, ENPP1, FSHB, GGT6, IST1, JOSD2, KAT2A, KAT2B, KCND3, LMNA, LPCAT1, LRP5, LUC7L2, MAP3K6, MRM3, OBSCN, PIEZO2, PIRT, PITPNB, RELN, SFRP1, SNRPB2, TBC1D5, TENT5C, TMEM138, TNIK, TRIP4, VPS4A, ZDHHC21, ZNF804A

Column: NIHMS1554664-supplement-Sup_DataSet_6.xlsx-GO_Neuron_SCZ-Unnamed_115
Genes (40): AGAP1, AZIN1, BTBD2, CDK19, CDK5, CPT1A, CREB3L1, DNAH3, DUSP23, FAR1, GNB2, GPHN, HDAC5, HNRNPR, HRH1, INHBB, INPP5B, KIF18A, LYN, MAPK15, MYEF2, NDN, NUPR1, PANX1, PCYT1A, PCYT2, PLA2G4F, PLAT, PRKACB, PRKAR2A, QARS1, RBSN, RHOC, RPL7, SENP3, SIDT2, TAOK2, TRAF3, TSHB, TTN

Column: NIHMS1554664-supplement-Sup_DataSet_6.xlsx-GO_Neuron_SCZ-Unnamed_116
Genes (40): ABCB9, ADAM2, ADCY10, AGAP3, AGFG1, ARHGAP27, CACNB2, COPG1, DAG1, DBI, DHRS7B, DIAPH1, ELOVL2, EXPH5, FASN, FER, FXYD1, GNAI2, JPH1, KIT, NF1, NGF, NUP35, PANX1, PINK1, PLEKHM1, PMS2, POLR3C, PSME3, PTEN, RALY, SENP2, SGF29, SLIT3, SSU72, STARD9, TEFM, TTN, USP24, UTP23

Column: NIHMS1554664-supplement-Sup_DataSet_6.xlsx-GO_Neuron_SCZ-Unnamed_117
Genes (39): ABL2, ABR, AUH, BAG4, BIRC2, CAMK4, CASP14, CFHR4, CREB3L2, DMPK, DNAI1, EFNA5, ELOVL6, EXOC4, FOXN1, GABRB1, GABRB3, GMFB, IFT57, LSM1, MAP3K7CL, MIS18A, MRPL13, NDUFC2, NIPBL, NSRP1, PEF1, PKD1L1, PLPP3, POLR1D, PRG3, PSMD9, RACGAP1, RNF122, SPTBN2, SULT1C4, TLR9, USP29, ZDHHC22

Column: NIHMS1554664-supplement-Sup_DataSet_6.xlsx-GO_Neuron_SCZ-Unnamed_118
Genes (40): ACTR1B, ARC, ATP6V1G3, BRAF, BUB1B, CDK5R1, CHMP1B, CLC, DDX54, DMAP1, DNAI3, DNAJC8, DVL3, DYRK3, EIF5A2, GRAP, IL2, KALRN, LLGL1, LSM1, MAP1A, MYO1H, MYSM1, OLFM2, PLA2G1B, PPM1L, PRKD1, PRKN, RCAN1, SAMD8, SUCLG2, SULT1C2, TIMM17A, TRIM21, TRPV4, TTC8, TUT1, UBQLN1, VWF, YRDC

Column: NIHMS1554664-supplement-Sup_DataSet_6.xlsx-GO_Neuron_SCZ-Unnamed_119
Genes (38): ASIC1, ATP7B, ATP8B2, BEND3, BTG2, CAPN2, CDK5R1, CELF1, CFHR5, CYP4F22, DAB2, DYRK1B, FBXW7, GPAT4, GRIN1, HPN, IL26, ITGB6, KIF26B, MAPT, METTL16, MTOR, PAPSS2, PDP2, PEX11A, PNOC, PRICKLE2, PROS1, PTPN13, RAF1, RALGDS, SMG1, TNIK, UAP1L1, USP1, USP30, USPL1, WASF2

Column: NIHMS1554664-supplement-Sup_DataSet_6.xlsx-GO_Neuron_SCZ-Unnamed_120
Genes (38): ACOT6, C5AR2, CAPN2, CCDC88A, CCNA1, CCNB2, CES2, DDX27, EPHB1, FBXO21, FHL3, H3-3A, IFNG, KALRN, KCNA2, KCTD10, LSM8, MCOLN2, MYH14, PDE12, PKLR, PLA2G2F, PMPCB, PPM1K, PPP1R9A, PRIM1, RACGAP1, ROR2, RPS3, SENP2, SLIT1, SMAD3, TAF7, TBC1D14, TEKT4, TMED9, VDAC1, ZBTB16

Column: NIHMS1554664-supplement-Sup_DataSet_6.xlsx-GO_Neuron_SCZ-Unnamed_121
Genes (39): ALOXE3, ANKRD23, APOA2, ARF1, ATP6V1C1, ATXN1L, BSCL2, CALCA, CAPN13, CCT4, CFAP221, CPVL, DDB2, DLG4, DRD5, F11R, FMNL1, GAPDH, GATA2, HACD2, HAMP, ISCA1, LYNX1, MTMR14, NOCT, NRBP2, NRXN1, OS9, PAPSS2, PCCA, PGRMC2, PINK1, PRMT8, SHTN1, SMARCAD1, SMG1, SNRPN, TBC1D24, WRNIP1

Column: NIHMS1554664-supplement-Sup_DataSet_6.xlsx-GO_Neuron_SCZ-Unnamed_122
Genes (39): ABCC10, ACSM4, ADGRB1, ALOX12B, ANKFY1, APC, APEH, ATF5, C2CD5, CDC25A, CDC42BPA, CDC42EP3, CGA, CHRNA5, CHRNB2, CNTN2, CTSS, DCC, DCP1B, EPB41, FICD, GSK3A, IHH, IL23A, KCNA1, KIT, MINDY4, MTSS2, MYOD1, NF2, PIP4P2, PSKH1, PUS1, SHANK3, TRIM46, TXNDC9, USP15, YY1AP1, ZDHHC20

Column: NIHMS1554664-supplement-Sup_DataSet_6.xlsx-GO_Neuron_SCZ-Unnamed_123
Genes (38): ACTC1, ALOX15B, ANKZF1, BOLL, CASP2, CPM, DIS3L2, DMWD, DUSP7, ERBB4, FSCN2, GABARAP, GALT, HTD2, IPO8, ITFG2, KALRN, KIF15, LAMP1, LSM7, MAP6D1, MDM2, MTPN, PBRM1, PCYT1A, PDE4B, PEX6, PINK1, PLXNB1, PPARD, RNF123, RRAGA, SLC1A4, STX2, TGFBR2, TRPV2, USP30, ZFPM2
